Gene lists read by software from the paper's tables and supplementary files (Rummagene). Names were converted to human gene symbols, whatever the organism studied; row order is not kept.

Genes (11): SKIC2, CD151, SKIC8, RAD18, MUS81, SHPRH, ERCC1, RAD1, MRE11, RAD50, RAD51
Column: fgene-07-00200.nxml--Yeast_gene
Caption: with various nasal and blood cancers, prompting its classification as a human carcinogen (IARC, **2**)  Human orthologs of yeast genes confirmed as required for FA toleranceARFGAP2Various MAPKsMRE11AMUS81ERCC4 (XPF)HLTFERCC1RAD18FEN1RAD50RAD51XRCC3RAD52ADH5WRN/BLMSKIV2LTTC37HBS1LWDR61MAP3K4

Genes (17): RAD51, MAP3K4, RAD52, MRE11, ADH5, ARFGAP2, RAD18, HLTF, SKIC8, MUS81, XRCC3, FEN1, SKIC2, HBS1L, SKIC3, RAD50, ERCC1
Column: fgene-07-00200.nxml--Human_ortholog_s

Paper: PMC5112362
